Source: Rummagene, which extracts columns of genes from supplementary tables. Genes are given as human symbols even where the study used another organism, and not in the table's order.

Genes (5): BAP1, SETD2, KDM5C, PBRM1, VHL
Column: 41467_2023_39981_MOESM11_ESM.xlsx-Fig_1d-Cohort

Genes (25): RRAGB, RRAGC, IARS2, MCAT, EIF4G1, RRAGD, PSMD10, NDUFS6, CALU, CS, PSMD11, LAMTOR3, EIF2S3, ACACA, LAMTOR2, COX6C, MDH2, MLST8, RPS16, LAMTOR4, EIF1AX, RPS29, SDHA, PSMD12, MECR
Column: 41467_2023_39981_MOESM11_ESM.xlsx-Fig_3c-Left_panel

Genes (10): STAG3, COL5A3, PABPC5, KMT2C, HLA-B, EYS, SFT2D1, VHL, HEATR1, DYNC2H1
Column: 41467_2023_39981_MOESM11_ESM.xlsx-Fig_4a-Gene; 41467_2023_39981_MOESM5_ESM.xlsx-altered_genes-Gene
Caption: somatic mutations were identified by comparison of the tumors with tumor-adjacent samples (Supplementary Data **2**)  Supplementary Data 2

Genes (112): XKR4, LRP2, AHNAK2, HELZ, MTOR, HMCN1, GPR158, VHL, KDM5C, EYS, ATM, SYNE1, COL4A3, ANKRD36, NRXN1, C11orf21, STARD9, TSNARE1, LVRN, MMP27, SCN2A, CRIM1, USP48, KIF7, USP17L10, NEB, DSPP, ANAPC1, FAM149B1, NF2, MAGEC1, RPTOR, COL1A2, ACAN, CUBN, PTEN, SCAPER, ANK2, NCOA6, ZNF536, PCDH15, PARP4, MOB3C, GCN1, COL11A2, HLA-B, VPS13B, DNAH3, C2CD2L, DIDO1, STAG3, BAP1, BRINP3, IFI16, VCAN, AHNAK, ABCA9, DNAH11, RP1L1, TNN, LILRA1, OR9G1, SPTA1, MUC4, ASCC3, MUC17, DIP2A, TRRAP, COL5A3, ZNF804A, TP53, USH2A, ABCA13, ARID1A, ALMS1, HYDIN, KMT5A, DYNC2H1, FBN2, HSPG2, SFT2D1, SETD2, PBRM1, RET, CFTR, GNAQ, ZNF469, NDRG1, VPS13C, VWDE, MAP2K3, TCHH, RIF1, DDX43, MYH2, RYR1, KIR3DL1, PKHD1L1, SLFN12L, DMD, RYR2, HERC2, MYO18B, SI, KMT2C, PRKG2, ELL2, MUC5B, NT5C3A, FAT1, TRDN, DNAH2
Column: 41467_2023_39981_MOESM11_ESM.xlsx-Fig_4b-Unnamed_0

Genes (49): NPC1, CLN5, GNS, PGK2, ATP6V1G3, CHMP3, CD55, ENO3, ENO1, UQCR11, DEFA4, BCAP31, AGA, NDUFS6, RASAL1, CYBB, H2AZ1, SLC2A3, ADH5, UQCRC2, SLC2A2, ATP6V0A4, CALML3, MAOB, ATP6V1E1, UQCRH, PLIN2, RNF103-CHMP3, CA9, H2AZ2, SLC1A5, PGK1, APOC1, RALB, CNDP2, ALDOC, SLC2A14, UQCR10, GMFG, ATP6V1B1, LDHA, NUP50, C9, DFFB, SHARPIN, C1QC, VLDLR, NDUFA6, ARG1
Column: 41467_2023_39981_MOESM11_ESM.xlsx-Fig_4d-Response

Genes (12): ENO1, ADH5, ALDOC, DFFB, NUP50, PGK2, PGK1, RALB, LDHA, BCAP31, CA9, RASAL1
Column: 41467_2023_39981_MOESM11_ESM.xlsx-Fig_4f-Symbol

Genes (24): NCF2, GNG10, MAPKAPK2, PLA2G4A, DFFB, GP1BB, LCK, NCKAP1, GNAI3, SRC, ECM1, PFN1, CYBB, ITIH3, NCF4, RARRES2, RIPK1, LYN, GAS2, APBB1IP, MRC1, IGF2, MGLL, ELMO1
Column: 41467_2023_39981_MOESM11_ESM.xlsx-Fig_4i-Response

Genes (25): TLR2, GRK4, PGF, BID, ADCY5, TNFSF10, PPP2R1B, MAPK13, ROCK1, CASP7, GRK5, CASP3, EIF4E2, RRAGB, MAP2K2, IGF1R, TELO2, MAPKAPK3, CXCL13, CRTC2, CLIP1, PTGS2, RPS6KA2, PPP3CC, ITGA11
Column: 41467_2023_39981_MOESM11_ESM.xlsx-Fig_4m-Symbol

Genes (9): PRKCA, MTOR, CDK1, CDK2, PRKCB, CDK7, PLK1, MAP2K1, PRKG1
Column: 41467_2023_39981_MOESM11_ESM.xlsx-Fig_5d-Symbol; 41467_2023_39981_MOESM8_ESM.xlsx-KSEA-Kinase_Gene
Caption: showed no significant differences, higher LDH levels were associated with poor prognosis (Supplementary Data **5**)  Supplementary Data 5

Genes (13): TGFB1, F2, ITGA2B, PLG, FGA, PROS1, CPB2, C5, FGB, F5, SERPINE1, FGG, PROC
Column: 41467_2023_39981_MOESM11_ESM.xlsx-Fig_6j-Immune_Cluster

Genes (23): EPB41L3, SNRPE, RPS7, ALDH1A3, HNRNPH3, TNS1, HOGA1, LPAR1, FBLN5, NPM1, C7, HNRNPU, TRIO, VPS50, LAMTOR4, HEATR3, PMM1, NAAA, NBEAL2, SMARCA5, EIF3C, GPHRB, COTL1
Column: 41467_2023_39981_MOESM11_ESM.xlsx-Fig_7f-feature

Genes (14): EIF5, CD44, BMP1, CRP, NRP1, C5, SAA1, SERPINA1, EIF1AX, THBS2, FGA, FN1, VTN, VCAN
Column: 41467_2023_39981_MOESM11_ESM.xlsx-Fig_S3c-tumor_size

Genes (11): NDUFA5, CD8A, NDUFB5, ACOT4, DECR2, CD274, SDHB, ACAA1, ECHS1, ACAD9, NDUFS2
Column: 41467_2023_39981_MOESM11_ESM.xlsx-Fig_S3h-LDH

Genes (23): GAPDH, ALDOA, FGA, C1QC, C9, TKT, JCHAIN, ENO1, PLG, SLC2A3, PGM1, CRP, S100A8, MPO, ITGAM, PFKL, VEGFA, PGD, SLC2A14, PGK1, C5, ALOX5AP, LDHA
Column: 41467_2023_39981_MOESM11_ESM.xlsx-Fig_S8k-Tumor_No_

Genes (18): SMARCA5, RPS7, GPHRB, EIF3C, EPB41L3, TRIO, HNRNPU, NPM1, LAMTOR4, SNRPE, HOGA1, HEATR3, HNRNPH3, PMM1, COTL1, VPS50, TNS1, NBEAL2
Column: 41467_2023_39981_MOESM11_ESM.xlsx-Fig_S11b-feature

Genes (100): VCAN, NEDD4, KDM5C, SPTBN5, ARID1A, ATM, DNAH2, TNS1, VHL, DYNC2H1, MAGEC1, CMYA5, XIRP2, NALCN, FAT4, PKHD1L1, NEB, PARP4, NT5C3A, MPDZ, SPTA1, GON4L, TRPV4, ACAN, PBRM1, BRCA2, AGBL1, VPS13C, ZMYM4, ANK2, ALMS1, MUC17, DNAH3, SLITRK6, DNAH9, MUC5B, BAP1, ABCA13, DST, EYS, AHNAK, CELSR2, ZNF292, USH2A, MDN1, CELSR1, RANBP2, XKR4, MTOR, HEATR1, SI, RIF1, KMT2C, ZNF469, MYH2, RYR2, STARD9, MYH1, DIP2C, MYO18B, HUWE1, CSMD1, VPS13B, CUBN, CEP128, NCKAP5L, AHNAK2, ANAPC1, R3HDM2, PTEN, RP1L1, TENM3, SYNE1, FRAS1, FLG2, KALRN, CEP250, LRP2, DNAH5, TCHH, ADAM33, MTUS2, MAP1B, FAT1, HELZ, DNAH11, SCN2A, CNTNAP4, GRIN2B, TRPM6, ZNF236, HSPG2, LRP1B, SMG1, CDC42BPA, DMD, SETD2, CHD9, OBSCN, BLTP1
Column: 41467_2023_39981_MOESM5_ESM.xlsx-Mutational_impact_on_survival-Gene
Caption: somatic mutations were identified by comparison of the tumors with tumor-adjacent samples (Supplementary Data **2**)  Supplementary Data 2

Genes (12): MAPKAPK2, RIPK1, CYBB, NCF4, MRC1, LYN, GNG10, NCKAP1, GNAI3, ELMO1, NCF2, LCK
Column: 41467_2023_Article_39981.pdf-5-RARRES2

Paper: PMC10352361
